Paper: PMC12208968
Source: Rummagene, which extracts columns of genes from supplementary tables. Genes are given as human symbols even where the study used another organism, and not in the table's order.

Column: 134_2025_7949_MOESM1_ESM.docx-3-GeneID
Genes (309): ABHD11, ACAD10, ACE, ACOT2, ADCY4, ADGRB2, ADGRF5, ADIPOQ, ALPK3, AMOTL1, ANK2, ANKRD1, APOC1, AQP1, ARHGAP28, ARHGEF15, ARMCX4, ATCAY, ATP5F1A, ATP5F1B, ATP5F1C, ATP5F1E, ATP5MC1, ATP5MC3, ATP5MJ, ATP5MK, ATP5PB, ATP5PF, ATP5PO, AUTS2, AVPR2, BACH2, BCKDHB, C10orf62, C1S, CA14, CA4, CARD8, CCDC8, CD300LG, CD40, CDH5, CDKN1A, CEACAM1, CFAP298, CFAP61, CHCHD3, CHST3, CIAO2A, CIDEC, CKMT2, CLDN2, CLYBL, COG5, COL19A1, COL23A1, COL7A1, COQ9, COX10, COX4I1, COX5A, COX5B, COX6B1, COX6C, COX7A1, COX7B, COX7C, COX8A, COXFA4, CRTAP, CS, CTDSPL, CYYR1, DDAH1, DECR1, DESI1, DIPK2B, DLC1, DLG5, DLST, DMRT2, DNAH11, DOP1B, ECHS1, EDA2R, EFNA5, ELMOD1, EMCN, ENPP5, ENTPD5, EPAS1, EZR, FAABTP, FABP3, FABP7, FAM162A, FASN, FAT2, FGD5, FGD6, FNDC5, FST, GALNT17, GATD3, GBP2, GDAP1, GGT1, GIMAP6, GOT1, GOT2, GPR37, GPRC5B, GSTK1, GYG2, HAPLN3, HDDC3, HLA-DRB1, HYAL1, IDH2, IL1RAP, IMMT, IQSEC1, ITGB1BP2, KCNC1, KCNJ16, KGD4, KLC2, LAMTOR2, LEP, LIAS, LNX1, LOXL4, LRATD1, LRATD2, LRP2BP, LRRC55, LVRN, LYPLA1, MAFK, MAP3K20, MAP3K5, MAP3K7CL, MAP4K2, MCM4, MCUR1, MDH1, MDM2, MED18, MEI1, MFGE8, MGST2, MIDN, MMACHC, MPC1, MPP1, MRPL15, MRPL16, MRPL21, MRPS12, MRPS18B, MSRB2, MT-ATP6, MT-CO1, MT-CO2, MT-CO3, MT-CYB, MT-ND4, MT-ND5, MT-ND6, MTHFD2, MYCT1, MYO18B, MZT2B, NAP1L1, NCOA4, NDUFA1, NDUFA3, NDUFA8, NDUFAB1, NDUFB1, NDUFB2, NDUFB3, NDUFB4, NDUFB6, NDUFB9, NDUFC1, NDUFS1, NDUFS2, NDUFS3, NDUFV1, NIPAL3, NKAIN2, NNMT, NOVA2, NTAN1, NUDT7, NUDT8, NWD1, OBSL1, OSBPL8, OSGEP, OXA1L, OXNAD1, OXSM, PCDHGA7, PCDHGC5, PCK1, PDGFC, PDHA1, PDHB, PDLIM3, PEX5L, PHPT1, PITPNM1, PKD1L1, PLIN1, PNPLA3, PODXL, POMC, PPIF, PPP1R3B, PRKAG2, PRPS1, PSD2, PTDSS1, PTGER4, PTPN11, PTPN14, PTPRB, PTPRF, RAB17, RAB23, RAMP2, RARG, RASSF10, REEP2, REM1, RFTN1, RIMS4, RNF207, RPL39, SCD, SCN4B, SDHA, SDHB, SELENOP, SETD9, SFPQ, SH3KBP1, SH3TC2, SHE, SHROOM4, SIGIRR, SIRT5, SLC25A11, SLC25A12, SLC25A3, SLC25A4, SLC26A9, SLC35F1, SLC38A11, SLC41A1, SLC47A2, SLC7A6, SLC9A5, SMARCAL1, SORD, SPATA13, SPMIP1, SPSB4, SPTB, ST8SIA4, STRADB, STRN3, STXBP6, SUCLG1, SYNPO2, SYNPO2L, TBL2, TCEAL7, TCF15, TEK, THNSL1, THSD1, TIMM21, TIMM8A, TMEM106C, TMEM256, TMT1A, TOMM40L, TRARG1, TRMT9B, TSPAN3, TSPYL2, TTLL7, UNC5B, UPK3A, UQCC5, UQCR10, UQCR11, UQCRFS1, UQCRQ, USP11, USP4, UVSSA, WDR37, ZFP36, ZNF565, ZNF792

Column: 134_2025_7949_MOESM1_ESM.docx-10-RNA1
Genes (42): ABHD11, ADIPOQ, ALPK3, APOC1, ATP5MC1, CARD8, CD40, COX10, COX5A, COX5B, COX7A1, COX7C, COX8A, COXFA4, DECR1, DOP1B, FABP7, FAT2, KGD4, LAMTOR2, LEP, LRATD2, MRPL21, MSRB2, MYO18B, MZT2B, NDUFA1, NDUFA3, NDUFB1, NDUFB2, NDUFB3, NDUFB4, NDUFB9, NTAN1, PHPT1, RPL39, SCD, SUCLG1, TMT1A, UQCR10, UQCR11, UQCRQ

Column: 134_2025_7949_MOESM1_ESM.docx-10-RNA2
Genes (43): ADGRB2, AMOTL1, APOC1, ATP5F1E, ATP5MJ, ATP5PF, CFAP298, COG5, COX4I1, COX5A, COX5B, COX6B1, COX6C, COX7A1, COX7C, COX8A, COXFA4, FASN, KGD4, LAMTOR2, MDH1, MT-ATP6, MT-CYB, MT-ND4, MT-ND5, MZT2B, NDUFA1, NDUFA3, NDUFB1, NDUFB2, NDUFB3, NDUFB4, NDUFB9, NTAN1, NUDT8, PHPT1, PLIN1, REEP2, REM1, RPL39, SMARCAL1, UQCR10, UQCRQ

Column: 134_2025_7949_MOESM1_ESM.docx-11-Gene
Genes (40): APOC1, ATP5F1E, ATP5MC1, ATP5MJ, CARD8, CD40, COX4I1, COX5A, COX5B, COX6B1, COX6C, COX7A1, COX7C, COX8A, COXFA4, KGD4, LAMTOR2, LRATD2, MRPL21, MSRB2, MT-ATP6, MT-CYB, MT-ND4, MT-ND5, MZT2B, NDUFA1, NDUFA3, NDUFB1, NDUFB2, NDUFB3, NDUFB4, NDUFB9, NTAN1, NUDT8, PHPT1, RPL39, SUCLG1, UQCR10, UQCR11, UQCRQ
